Paper: PMC11743550
Gene lists read by software from the paper's tables and supplementary files (Rummagene). Names were converted to human gene symbols, whatever the organism studied; row order is not kept.

Column: mmc2.xlsx-SNP_list-Gene; mmc3.xlsx-Logistic_regression_of_variants-Gene; mmc3.xlsx-Allelic_distribution-Gene
Genes (17): ADIPOQ, APOA2, CD36, FTO, GCKR, HSD17B13, IRS1, LEPR, PARVB, PBX4, PNPLA3, PYGO1, SOD2, SPATA31H1, SUGP1, TM6SF2, TRIB1
